Gene lists read by software from the paper's tables and supplementary files (Rummagene). Names were converted to human gene symbols, whatever the organism studied; row order is not kept.

Genes (10): RPS21 RPS16 RPS20 RPS23 RPS24 RPS15 RPS19 RPS13 RPS18 RPS17
Column: fnut-09-1001671.nxml--Sample_No_1
Caption: (S2, S5, S11, and S13) under optimized experimental conditions with contents of 1.8–22.1 μg/kg (**Table 5**)  Concentrations of mycotoxins detected in the condiments and oilsS13S14S15S16S17S18S19S20S21S22S23S24

Paper: PMC9555343
